Paper: PMC10565876 (part 18 of 21)
Gene lists read by software from the paper's tables and supplementary files (Rummagene). Names were converted to human gene symbols, whatever the organism studied; row order is not kept.

Column: mmc5.xlsx-WDR5B-PreyGene
Caption: Supplemental Table S5
Genes (394): AAK1, ABCA12, ABCA13, ABCF2, ABLIM1, ABR, ACACA, ACACB, ACOT1, ACTN1, ADAMTS12, AHNAK, AHNAK2, AHSA1, AKAP4, ALMS1, ANKRD17, ANKRD52, ANXA1, ANXA2, ARF3, ARFGAP1, ARFGAP3, ARHGAP12, ARHGAP29, ARID1A, ARNT, ARPC4, ARPIN, ATP5F1B, ATP6V1A, ATXN2L, BAG3, BCL9L, BPTF, BSN, BUB1B, CACYBP, CALD1, CAMSAP1, CAPZB, CCT2, CCT6A, CCT8, CD2AP, CDC37, CDV3, CEP170, CEP170B, CFL1, CHORDC1, CIAPIN1, CIP2A, CKAP5, CLINT1, CLIP1, COPB1, COPG2, COPS5, CORO1B, CPNE3, CPSF3, CRK, CRKL, CROCC, CRYBG2, CSDE1, CSE1L, CSTF2, CSTF2T, CTPS1, CTTN, CUL2, DBN1, DCD, DCP1A, DDX3X, DDX5, DEK, DHX29, DHX32, DLG5, DLGAP5, DNAJB1, DNMBP, DPYSL2, DPYSL3, DPYSL4, DRC3, DSG1, DSG2, DSP, DVL2, DVL3, ECD, EEF1A1, EEF1A2, EEF1B2, EEF1D, EEF2, EFHD2, EIF2A, EIF2S1, EIF3F, EIF4A1, EIF4B, EIF4ENIF1, EIF4G2, EIF4H, EIF5, EIF5A, ELP4, ENO1, ERBIN, ERC1, ESPL1, ESYT1, ETF1, EXOC3, EZR, FAAH2, FABP5, FAM114A2, FAM91A1, FASN, FHOD3, FKBP4, FLNA, FLNC, FOCAD, FOXK2, FUS, GAPDH, GCHFR, GEMIN5, GIGYF2, GLMN, GMPS, GNL2, GOLGA6A, GOLGA6L2, GPC2, GPR161, GSDME, H1-0, H2AC11, H2BC18, H3-4, H4C1, HAS1, HAUS6, HCFC1, HDLBP, HINFP, HNRNPF, HNRNPH3, HNRNPK, HNRNPM, HSP90AA1, HSP90AB1, HSPA1A, HSPA4, HSPA5, HSPA6, HSPA8, HSPB1, HSPH1, IBTK, IFIT5, IFT74, IL18, INKA2, IPO7, IRAK1, ITSN2, JPT1, JUP, KDR, KEAP1, KNL1, KRT18, LAMP1, LARP1, LASP1, LCP1, LDHA, LGALS1, LIMA1, LPP, LRPPRC, LYPLA2, MAGEA4, MAGED2, MAP4, MAP4K4, MAST4, MCCC1, MIF, MISP, MPDZ, MPRIP, MRE11, MRTFB, MTR, MYH9, MYO1B, N4BP2, NACA, NANP, NAP1L1, NASP, NCAPH, NCK1, NES, NIBAN2, NOB1, NPM1, NSFL1C, NUCLEOLIN, NUDC, NUDCD3, NUDT5, NUMB, NUMBL, NUP214, OBSCN, OSBPL1A, PABPC1, PAGE2, PAICS, PALM2AKAP2, PC, PCBP1, PCBP2, PCCA, PCCB, PCNP, PDAP1, PDCL, PDCL3, PDE6C, PDIA6, PDLIM4, PDLIM5, PDZRN4, PEA15, PFDN2, PFDN5, PFDN6, PFN2, PGAM1, PGRMC2, PIH1D1, PKM, PLEC, PLEKHA5, PLIN3, PPID, PPL, PPP4R1, PRDX1, PRDX4, PRDX6, PREX1, PRRC2C, PSMD1, PSMD2, PSMD4, PSMD8, PTPN2, PUF60, PXN, RAB11FIP5, RACK1, RAN, RANBP2, RANGAP1, RARS1, RFX5, RPAP3, RPL10, RPL13, RPL14, RPL15, RPL18, RPL18A, RPL24, RPL4, RPL6, RPL7A, RPLP2, RPS2, RPS23, RPS3, RPS3A, RPS6KA1, RTL9, RTN4, RUVBL1, S100A10, SAFB, SAP30BP, SART1, SCAF4, SCRIB, SEH1L, SERBP1, SERPINB12, SH3PXD2B, SHC1, SKA3, SLC25A5, SLK, SMARCE1, SMG8, SNAP23, SNAP25, SNAP29, SNX1, SON, SP1, SRP68, SRSF11, SSB, SSH3, SSX2IP, ST13, STAT1, STAT3, STAT5A, STAU1, STIP1, STK11, STK38, STMN1, STRAP, SUGT1, TAF7, TAGLN2, TANGO6, TBC1D8, TCF7L2, TCHP, TCP1, TIPRL, TJP1, TLN1, TNS1, TOX4, TPR, TRIP6, TTC1, TTC3, TTC4, TTF2, TUBA1B, TUBA1C, TUBA3E, TUBB, TUBB3, TWF2, TXN, TXNDC9, TXNL1, UBAP2, UBAP2L, UBC, UBE2O, UBE2V1, UGT2B15, UNC45A, USP14, USP15, USP3, VARS1, VBP1, VCPIP1, VDAC2, VIM, WDR33, WDR5B, WIPI2, WWOX, XPO5, XRN1, YKT6, YWHAB, ZBTB21, ZBTB33, ZGRF1, ZNF185, ZNF445, ZNF532, ZYX

Column: mmc5.xlsx-WDR5-Prey
Caption: Supplemental Table S5
Genes (567): AAK1, ABCD3, ABCF1, ABLIM1, ABR, ACACA, ACACB, ACOT1, ACOT7, ACTN1, ACTN3, ACTR5, ADNP, AHCTF1, AHNAK, AHNAK2, AHSA1, AIP, AKAP17A, ALDH18A1, ALMS1, ALYREF, ANKHD1, ANKRD17, ANLN, ANXA1, ANXA2, AP3B1, ARF3, ARFGAP1, ARFGAP3, ARHGAP29, ARHGEF2, ARID1A, ARNT, ARPC4, ARPIN, ATP5F1A, ATP5F1B, ATXN2, ATXN2L, AZIN1, BAG3, BRIP1, BSN, BUB1B, CACYBP, CAD, CALD1, CAMSAP1, CAP1, CAPZA1, CAPZB, CARMIL1, CBL, CCAR2, CCDC22, CCDC6, CCT2, CCT4, CCT5, CCT6A, CCT7, CCT8, CD2AP, CDC23, CDC37, CDV3, CENPF, CEP112, CEP170, CFAP91, CFL1, CHAMP1, CHD4, CHD8, CHERP, CHORDC1, CIAPIN1, CIP2A, CKAP5, CLINT1, CLIP1, CLTC, CNN2, CNOT1, CNOT12, COPB1, COPG2, CORO1B, CPSF3, CPSF6, CRK, CRKL, CROCC, CRYBG2, CRYBG3, CSDE1, CSTF2, CSTF2T, CTPS1, CTTN, DARS1, DCD, DCP1A, DCP1B, DDX39A, DDX39B, DDX3X, DDX5, DHX16, DHX29, DHX9, DLD, DLG1, DLG5, DLGAP5, DNAJB1, DNM1L, DNMBP, DNMT1, DPYSL2, DPYSL3, DPYSL4, DRC3, DVL2, DVL3, DYNC1LI1, EEF1A1, EEF1A2, EEF1B2, EEF1D, EEF1G, EEF2, EFHD2, EIF2A, EIF2S1, EIF3B, EIF3D, EIF3F, EIF3J, EIF4A1, EIF4B, EIF4ENIF1, EIF4G2, EIF4H, EIF5, EIF5A, ELP4, EMSY, ENO1, EP400, EPRS1, EPS8L2, ERBIN, ERC1, ESYT1, ETF1, EZR, FAM135A, FAM91A1, FASN, FBL, FBXO11, FKBP4, FLNA, FLNC, FOXK1, FSCN1, FUBP3, FUS, FXR1, G3BP1, G6PD, GABPA, GAPDH, GART, GCN1, GEMIN5, GGA3, GIGYF2, GLMN, GMPS, GNAQ, GRM1, GSDME, GTF2A1, GTF3C5, H1-0, H2AC11, H2BC18, H4C1, HAUS6, HBS1L, HCFC1, HDAC1, HDLBP, HELZ, HLCS, HNRNPA0, HNRNPA1, HNRNPA2B1, HNRNPA3, HNRNPD, HNRNPF, HNRNPH3, HNRNPK, HNRNPL, HNRNPM, HNRNPU, HOOK1, HSP90AA1, HSP90AB1, HSPA1A, HSPA4, HSPA5, HSPA6, HSPA8, HSPA9, HSPB1, HSPH1, IBTK, IFIT5, IFT172, IFT74, IGBP1, IGF2BP2, IPO7, IPO9, JMJD1C, JPT1, KEAP1, KIF13B, KIF2C, KNL1, KRI1, KRT18, LARP1, LARP4, LARP7, LASP1, LDHA, LDHB, LGALS1, LIMA1, LIN54, LMNA, LPP, LRBA, LSM14B, LUZP1, MACF1, MAGEA4, MAP4, MAST4, MCCC1, MCCC2, MCM7, MIDEAS, MIF, MRE11, MRTFB, MSN, MTCH1, MTHFD1, MTR, MUC16, MYH9, MYO15A, MYO1B, N4BP1, N4BP2, NACA, NANP, NAP1L1, NASP, NCAPG, NCK1, NCOR2, NES, NF1, NFIB, NOB1, NONO, NPM1, NSFL1C, NT5C2, NUCLEOLIN, NUDC, NUDCD3, NUDT5, NUMA1, NUMB, NUMBL, NUP107, NUP133, NUP153, NUP160, NUP205, NUP214, NUP37, NUP43, NUP50, NUP62, NUP85, NUP88, NUP93, NUP98, OBSCN, OSBPL11, OSCP1, PABPC1, PABPC4, PAGE2, PAICS, PALM2AKAP2, PAPOLB, PATL1, PC, PCBP1, PCBP2, PCCA, PCCB, PCNP, PDAP1, PDCD5, PDCD6IP, PDCL3, PDLIM4, PDLIM5, PDLIM7, PEA15, PFDN1, PFDN2, PFDN4, PFDN5, PFDN6, PFKL, PFN2, PGAM1, PGRMC2, PHB2, PHKA1, PHLDB1, PIH1D1, PINX1, PKD1, PKM, PLEC, PLEKHA5, PLIN3, PLRG1, PNN, POLA1, POM121, POM121C, PPIA, PPIB, PPID, PPME1, PPP1CA, PPP1R10, PPP1R13L, PPP4R1, PRDX1, PRDX6, PREX1, PRKDC, PRRC2A, PRRC2C, PRUNE2, PSMD2, PSMD8, PSME1, PTBP1, PTPN23, PUF60, PXN, RACK1, RAN, RANBP1, RANBP2, RANGAP1, RARS1, RBM27, RBMS2, RBMX, RECQL, RFX5, RHOT2, RIPK2, RPAP3, RPL10, RPL11, RPL13, RPL14, RPL15, RPL17, RPL18, RPL18A, RPL22, RPL23, RPL23A, RPL24, RPL27, RPL29, RPL3, RPL30, RPL4, RPL6, RPL7A, RPL8, RPL9, RPLP2, RPN2, RPS11, RPS12, RPS14, RPS15A, RPS16, RPS2, RPS20, RPS21, RPS23, RPS24, RPS3, RPS3A, RPS4X, RPS6, RPS6KA1, RPS8, RPS9, RTCB, RTN4, RUVBL1, S100A10, SAFB, SAP130, SAP30BP, SART1, SBNO1, SCAF4, SEC24B, SEH1L, SENP1, SENP2, SERBP1, SF1, SF3B1, SF3B2, SFPQ, SH3PXD2B, SHC1, SIPA1L1, SKIC2, SLC16A1, SLC1A5, SLC25A3, SLC25A5, SLK, SMARCA4, SMARCAD1, SNAP29, SNRPA1, SNRPD1, SNRPD3, SNRPN, SNW1, SNX1, SNX2, SPAG5, SPEN, SPTBN1, SRFBP1, SRGAP1, SRP68, SRRM1, SRSF11, SSR4, ST13, STAM2, STAT1, STAT3, STIP1, STK38, STMN1, STRAP, SUGP2, SUGT1, SUPT5H, SURF4, SYNE2, TACC3, TAGLN2, TANC1, TANGO6, TARDBP, TCERG1, TCF20, TCF7L2, TCHP, TCOF1, TCP1, TECR, THOC2, TIPRL, TJP1, TLN1, TMEM214, TMEM33, TNRC6A, TOX4, TP53BP2, TPR, TRIM25, TRIP6, TTF2, TUBA1B, TUBA1C, TUBA3E, TUBB, TUBB3, TUBB6, TUFM, TWF1, TWF2, TXN, TXNDC9, TXNL1, TXNRD1, TYMS, UBAP2, UBAP2L, UBC, UBE2O, UNC13D, UNC45A, USP14, USP15, USP24, VBP1, VCPIP1, VDAC1, VDAC2, VDAC3, VIM, VPS26A, WIPI2, WWOX, XIAP, XRN1, YAP1, YEATS2, YKT6, YLPM1, YTHDF1, YTHDF2, YWHAB, ZBTB21, ZBTB33, ZC3H14, ZC3HAV1, ZFR, ZGRF1, ZMYM4, ZNF185, ZNF532

Column: mmc5.xlsx-WDR5-PreyGene
Caption: Supplemental Table S5
Genes (568): AAK1, ABCD3, ABCF1, ABLIM1, ABR, ACACA, ACACB, ACOT1, ACOT7, ACTN1, ACTN3, ACTR5, ADNP, AHCTF1, AHNAK, AHNAK2, AHSA1, AIP, AKAP17A, ALDH18A1, ALMS1, ALYREF, ANKHD1, ANKRD17, ANLN, ANXA1, ANXA2, AP3B1, ARF3, ARFGAP1, ARFGAP3, ARHGAP29, ARHGEF2, ARID1A, ARNT, ARPC4, ARPIN, ATP5F1A, ATP5F1B, ATXN2, ATXN2L, AZIN1, BAG3, BRIP1, BSN, BUB1B, CACYBP, CAD, CALD1, CAMSAP1, CAP1, CAPZA1, CAPZB, CARMIL1, CBL, CCAR2, CCDC22, CCDC6, CCT2, CCT4, CCT5, CCT6A, CCT7, CCT8, CD2AP, CDC23, CDC37, CDV3, CENPF, CEP112, CEP170, CFAP91, CFL1, CHAMP1, CHD4, CHD8, CHERP, CHORDC1, CIAPIN1, CIP2A, CKAP5, CLINT1, CLIP1, CLTC, CNN2, CNOT1, CNOT12, COPB1, COPG2, CORO1B, CPSF3, CPSF6, CRK, CRKL, CROCC, CRYBG2, CRYBG3, CSDE1, CSTF2, CSTF2T, CTPS1, CTTN, DARS1, DCD, DCP1A, DCP1B, DDX39A, DDX39B, DDX3X, DDX5, DHX16, DHX29, DHX9, DLD, DLG1, DLG5, DLGAP5, DNAJB1, DNM1L, DNMBP, DNMT1, DPYSL2, DPYSL3, DPYSL4, DRC3, DVL2, DVL3, DYNC1LI1, EEF1A1, EEF1A2, EEF1B2, EEF1D, EEF1G, EEF2, EFHD2, EIF2A, EIF2S1, EIF3B, EIF3D, EIF3F, EIF3J, EIF4A1, EIF4B, EIF4ENIF1, EIF4G2, EIF4H, EIF5, EIF5A, ELP4, EMSY, ENO1, EP400, EPRS1, EPS8L2, ERBIN, ERC1, ESYT1, ETF1, EZR, FAM135A, FAM91A1, FASN, FBL, FBXO11, FKBP4, FLNA, FLNC, FOXK1, FSCN1, FUBP3, FUS, FXR1, G3BP1, G6PD, GABPA, GAPDH, GART, GCN1, GEMIN5, GGA3, GIGYF2, GLMN, GMPS, GNAQ, GRM1, GSDME, GTF2A1, GTF3C5, H1-0, H2AC11, H2BC18, H4C1, HAUS6, HBS1L, HCFC1, HDAC1, HDLBP, HELZ, HLCS, HNRNPA0, HNRNPA1, HNRNPA2B1, HNRNPA3, HNRNPD, HNRNPF, HNRNPH3, HNRNPK, HNRNPL, HNRNPM, HNRNPU, HOOK1, HSP90AA1, HSP90AB1, HSPA1A, HSPA4, HSPA5, HSPA6, HSPA8, HSPA9, HSPB1, HSPH1, IBTK, IFIT5, IFT172, IFT74, IGBP1, IGF2BP2, IPO7, IPO9, JMJD1C, JPT1, KEAP1, KIF13B, KIF2C, KNL1, KRI1, KRT18, LARP1, LARP4, LARP7, LASP1, LDHA, LDHB, LGALS1, LIMA1, LIN54, LMNA, LPP, LRBA, LSM14B, LUZP1, MACF1, MAGEA4, MAP4, MAST4, MCCC1, MCCC2, MCM7, MIDEAS, MIF, MRE11, MRTFB, MSN, MTCH1, MTHFD1, MTR, MUC16, MYH9, MYO15A, MYO1B, N4BP1, N4BP2, NACA, NANP, NAP1L1, NASP, NCAPG, NCK1, NCOR2, NES, NF1, NFIB, NOB1, NONO, NPM1, NSFL1C, NT5C2, NUCLEOLIN, NUDC, NUDCD3, NUDT5, NUMA1, NUMB, NUMBL, NUP107, NUP133, NUP153, NUP160, NUP205, NUP214, NUP37, NUP43, NUP50, NUP62, NUP85, NUP88, NUP93, NUP98, OBSCN, OSBPL11, OSCP1, PABPC1, PABPC4, PAGE2, PAICS, PALM2AKAP2, PAPOLB, PATL1, PC, PCBP1, PCBP2, PCCA, PCCB, PCNP, PDAP1, PDCD5, PDCD6IP, PDCL3, PDLIM4, PDLIM5, PDLIM7, PEA15, PFDN1, PFDN2, PFDN4, PFDN5, PFDN6, PFKL, PFN2, PGAM1, PGRMC2, PHB2, PHKA1, PHLDB1, PIH1D1, PINX1, PKD1, PKM, PLEC, PLEKHA5, PLIN3, PLRG1, PNN, POLA1, POM121, POM121C, PPIA, PPIB, PPID, PPME1, PPP1CA, PPP1R10, PPP1R13L, PPP4R1, PRDX1, PRDX6, PREX1, PRKDC, PRRC2A, PRRC2C, PRUNE2, PSMD2, PSMD8, PSME1, PTBP1, PTPN23, PUF60, PXN, RACK1, RAN, RANBP1, RANBP2, RANGAP1, RARS1, RBM27, RBMS2, RBMX, RECQL, RFX5, RHOT2, RIPK2, RPAP3, RPL10, RPL11, RPL13, RPL14, RPL15, RPL17, RPL18, RPL18A, RPL22, RPL23, RPL23A, RPL24, RPL27, RPL29, RPL3, RPL30, RPL4, RPL6, RPL7A, RPL8, RPL9, RPLP2, RPN2, RPS11, RPS12, RPS14, RPS15A, RPS16, RPS2, RPS20, RPS21, RPS23, RPS24, RPS3, RPS3A, RPS4X, RPS6, RPS6KA1, RPS8, RPS9, RTCB, RTN4, RUVBL1, S100A10, SAFB, SAP130, SAP30BP, SART1, SBNO1, SCAF4, SEC24B, SEH1L, SENP1, SENP2, SERBP1, SF1, SF3B1, SF3B2, SFPQ, SH3PXD2B, SHC1, SIPA1L1, SKIC2, SLC16A1, SLC1A5, SLC25A3, SLC25A5, SLK, SMARCA4, SMARCAD1, SNAP29, SNRPA1, SNRPD1, SNRPD3, SNRPN, SNW1, SNX1, SNX2, SPAG5, SPEN, SPTBN1, SRFBP1, SRGAP1, SRP68, SRRM1, SRSF11, SSR4, ST13, STAM2, STAT1, STAT3, STIP1, STK38, STMN1, STRAP, SUGP2, SUGT1, SUPT5H, SURF4, SYNE2, TACC3, TAGLN2, TANC1, TANGO6, TARDBP, TCERG1, TCF20, TCF7L2, TCHP, TCOF1, TCP1, TECR, THOC2, TIPRL, TJP1, TLN1, TMEM214, TMEM33, TNRC6A, TOX4, TP53BP2, TPR, TRIM25, TRIP6, TTF2, TUBA1B, TUBA1C, TUBA3E, TUBB, TUBB3, TUBB6, TUFM, TWF1, TWF2, TXN, TXNDC9, TXNL1, TXNRD1, TYMS, UBAP2, UBAP2L, UBC, UBE2O, UGT2B15, UNC13D, UNC45A, USP14, USP15, USP24, VBP1, VCPIP1, VDAC1, VDAC2, VDAC3, VIM, VPS26A, WIPI2, WWOX, XIAP, XRN1, YAP1, YEATS2, YKT6, YLPM1, YTHDF1, YTHDF2, YWHAB, ZBTB21, ZBTB33, ZC3H14, ZC3HAV1, ZFR, ZGRF1, ZMYM4, ZNF185, ZNF532

Column: mmc5.xlsx-WDR12-Prey; mmc5.xlsx-WDR12-PreyGene
Caption: Supplemental Table S5
Genes (138): ACACA, ACACB, ACTN3, AHNAK, AHNAK2, AKAP1, ALMS1, ANXA2, BAG3, BCL9L, CACNA1A, CCT2, CCT5, CCT6A, CCT8, CD2AP, CEP170B, CFL1, CKAP5, COPG2, CORO1B, CPSF3, CRYBG2, CSTF2, CSTF2T, CTNNA1, CTTN, DCP1B, DDX18, DIAPH2, DLG5, DNMT1, DVL2, DYNC1H1, EEF1A1, EEF1D, EFHD2, EMSY, ERC1, ESYT1, FASN, FLNA, GCN1, GEMIN5, GIGYF2, GON4L, GRK2, H2BC18, H3C1, HCFC1, HNRNPF, HNRNPK, HSP90AA1, HSP90AB1, HSPA1A, HSPA5, HSPA8, HSPA9, IARS1, IGBP1, ISG15, ITGAD, KIAA1671, KRT18, LGALS1, LIMA1, LTF, LUZP1, MACF1, MAP3K4, MAP4, MCCC1, MIB2, MKI67, MRE11, MRTFB, MYH9, NBAS, NCKAP5, NCOA3, NES, NONO, NPM1, NUCLEOLIN, NUDC, OSBPL1A, PAICS, PANX1, PC, PCBP1, PCCA, PCCB, PCM1, PDLIM4, PES1, PFN2, PGRMC2, PKM, PLEC, PNN, PRDX1, PREX1, PRKDC, PSMC1, PXN, RANBP2, RC3H1, RCC2, RHEB, RPL15, RPS26, RUVBL1, S100Z, SCAF11, SF3B3, SIL1, SKIC2, SLC25A5, SNX17, SON, SRP68, ST13, STIP1, TCP1, TLN1, TOX4, TPR, TUBA1B, TUBB, TXNL1, UBAP2L, UBC, VCPIP1, VDAC2, VIM, WDR12, WWOX, ZBTB33

Column: mmc5.xlsx-WDR26-Prey; mmc5.xlsx-WDR26-PreyGene
Caption: Supplemental Table S5
Genes (186): ACACA, ACACB, ACOT1, AHNAK, AHNAK2, AHSA1, AKAP12, ALMS1, ALYREF, ANKDD1A, ANXA2, ARHGAP29, ARID1B, ATXN2L, BAG3, CACNA1A, CALD1, CAMSAP1, CASP4, CCDC50, CCT8, CD2AP, CDV3, CEP112, CFL1, CIAPIN1, CKAP5, CLINT1, CNN3, CNOT12, COPG2, CORO1B, CRK, CRYBG3, CSDE1, CTTN, DBN1, DBNL, DCP1A, DHX29, DLG5, DPYSL2, DST, DVL2, EEF1A1, EEF1D, EFHD2, EIF4B, EIF5, ELP4, EPB41, EPRS1, ERBIN, ERC1, EZR, FASN, FLNA, FLNB, FLNC, GCN1, GEMIN5, GIGYF2, GOLGA3, HCFC1, HNRNPF, HNRNPH3, HSPA1A, HSPA8, HSPB1, IFIT5, IFT172, IFT74, JPT1, KANK2, KIAA1217, KIAA1671, KIF11, KLC1, KRT18, LASP1, LGALS1, LIMA1, LIMD1, LPP, LRPPRC, LUZP1, MACF1, MAP3K2, MAP4, MCCC1, METTL13, METTL14, MRE11, MRTFB, MSRB3, MYCBP2, MYH9, NASP, NDRG2, NES, NONO, NPM1, NUMB, NUP214, PAGE2, PALM2AKAP2, PAPSS1, PC, PCBP1, PCBP2, PCCA, PCCB, PCMT1, PCNP, PDLIM4, PDLIM5, PEAK1, PFN2, PHB2, PLEC, PLEKHA5, PLIN3, PNN, PRDX1, PRPF31, PRRC2C, PSMD8, PTPN23, PXN, RAB11FIP5, RAI14, RAN, RANBP10, RANBP2, RANBP9, RANGAP1, RAPGEF6, RARS1, RPL13, RPL6, RPRD2, RPS3A, RTN4, SCAF4, SEC16A, SEC24B, SERBP1, SH3PXD2B, SIPA1L1, SLC25A27, SLC25A5, SLK, SON, SPAG5, STAT1, STIP1, STRAP, SUGT1, SYNJ2, TACC1, TAGLN2, TANC2, TASOR2, TCP1, TJP1, TLN1, TNS3, TOX4, TPR, TRIO, TSPAN9, TTN, TUBA1C, TUBB, TWF1, TWF2, UBC, UTRN, VARS1, VCPIP1, VIM, WDR26, WNK1, XRN1, ZNF185, ZYX

Column: mmc5.xlsx-WDR53-Prey
Caption: Supplemental Table S5
Genes (587): ABHD14B, ABLIM1, ACACA, ACACB, ACOT1, ACTA1, ADA, ADAMTSL3, ADAR, AFG2A, AHNAK, AHNAK2, AHSA1, AIP, ALDH18A1, ALDH1B1, ALDH3A2, ALMS1, ALYREF, ANKDD1A, ANKRD17, ANXA1, ANXA2, ARF3, ARFGAP1, ARHGAP29, ARHGEF10, ARID1A, ARL6IP4, ARPIN, ASAP1, ATP5F1A, ATP5F1B, ATXN2, ATXN2L, BAG3, BCL9, BOLA2, BRAP, CACNA2D2, CACYBP, CAD, CALD1, CAMK2G, CAMSAP2, CAP1, CAPZB, CBX3, CCNT1, CCT2, CCT4, CCT5, CCT6A, CCT8, CD2AP, CDA, CDC37, CDC5L, CDK2, CFL1, CHD4, CHD8, CHMP5, CHORDC1, CIAPIN1, CIP2A, CKAP5, CLINT1, CNN2, CNN3, CNOT12, CNTLN, COMMD8, COPB1, COPG2, COPZ1, CORO1B, CPNE3, CPSF2, CPSF3, CPSF6, CRK, CRKL, CRYBG3, CSDE1, CSRP2, CSTB, CSTF2, CSTF2T, CTPS1, CTSB, CTTN, CYFIP1, CYFIP2, DARS1, DBN1, DBNL, DCP1A, DCP1B, DDX17, DDX39A, DDX41, DDX43, DDX5, DENND2A, DHRS2, DHX15, DHX29, DHX38, DHX9, DLD, DLG5, DNAAF4, DNAJB1, DNAJC7, DNMBP, DOCK7, DPYSL2, DPYSL3, DSG1, DSP, DUT, DVL2, DVL3, DYNC1H1, ECT2L, EEF1A1, EEF1A2, EEF1D, EEF1G, EEF2, EFHD2, EIF2A, EIF2S1, EIF3G, EIF4A1, EIF4B, EIF4ENIF1, EIF4G2, EIF4H, EIF5, EIF5A, ELP4, EMSY, ENAH, ENO1, ENTREP1, EPB41, EPRS1, ERBIN, ERC1, ERCC6L, ERO1A, ESYT1, EVPL, EZR, FAM120A, FAM91A1, FARSB, FASN, FAU, FBL, FEN1, FHOD1, FKBP4, FLNA, FLNB, FLNC, FN3KRP, FOXK1, FSCN1, FUBP3, FXR1, G3BP1, G6PD, GANAB, GAPDH, GART, GCN1, GEMIN5, GIGYF1, GIGYF2, GLMN, GLOD4, GLRX, GMPS, GOLGA6A, GSDME, GSPT2, GSR, H1-0, H1-2, H1-4, H2AC11, H2BC18, H3C1, H4C1, HBS1L, HCFC1, HDLBP, HELZ, HLCS, HMOX2, HNRNPA1, HNRNPA2B1, HNRNPF, HNRNPH2, HNRNPK, HNRNPL, HNRNPM, HNRNPR, HNRNPU, HSP90AA1, HSP90AB1, HSP90B1, HSPA1A, HSPA5, HSPA6, HSPA8, HSPB1, HSPD1, HSPH1, HUWE1, IARS1, IFIT5, IFT74, IGBP1, IL18, ITSN2, JMJD1C, JPT1, JUP, KCNN4, KEAP1, KHDRBS1, KHSRP, KIAA1671, KPNB1, KPRP, KRT18, LANCL2, LARS1, LASP1, LBR, LDHA, LDHB, LGALS1, LGALS7, LIMA1, LLGL1, LMNA, LPP, LRTM3, LUC7L2, LUZP1, MACF1, MAGEA4, MAGED2, MAP1B, MAP1S, MAP4, MAP4K4, MCCC1, MCCC2, MCM3, MCM5, MCM6, MCM7, MIS18A, MISP, MRE11, MRTFB, MSH2, MSH6, MSRB3, MTCH2, MTHFD1, MTHFD1L, MTR, MXRA5, MYH9, MYO1B, MYO1C, MYO6, MYO9B, N4BP1, N4BP2, NACA, NACC1, NANP, NAP1L1, NASP, NCAPH, NCOA6, NCOR2, NDRG1, NEK9, NES, NFAT5, NFKB2, NNMT, NONO, NOP56, NPEPPS, NPM1, NSFL1C, NT5C2, NUDC, NUDCD2, NUDCD3, NUDT5, NUMB, NUMBL, NUP155, NUP214, OAT, OGA, OXSR1, P4HB, PABPC1, PABPC4, PAGE2, PAICS, PALLD, PALM2AKAP2, PARD3, PARP1, PATL1, PBK, PC, PCBP1, PCBP2, PCCA, PCCB, PCK2, PCMT1, PCNA, PCNP, PDAP1, PDCD6IP, PDIA3, PDIA6, PDLIM4, PDLIM5, PDLIM7, PEA15, PEAK1, PELO, PEX5, PFDN2, PFDN5, PFDN6, PFKL, PFN2, PGAM1, PGRMC2, PHF3, PHGDH, PIH1D1, PKD1, PKM, PLEC, PLEKHA5, PLEKHG3, PLIN3, PLPBP, PNN, POLR2B, PPIA, PPID, PPIP5K2, PPME1, PPP1R12A, PPP1R12B, PPP1R13L, PPP2R2A, PPP3CA, PRDX1, PRDX2, PRDX3, PRDX6, PREX1, PRKDC, PRPF40A, PRRC2A, PRRC2C, PSMD1, PSMD4, PSME2, PTBP1, PTK2, PTPN11, PTPN23, PUM1, PXN, PYCR1, RAB3GAP2, RACK1, RAN, RANBP2, RANGAP1, RAPH1, RARS1, RBM39, RBMX, RCC2, RECQL, RPAP3, RPL10, RPL11, RPL13, RPL14, RPL17, RPL18, RPL18A, RPL19, RPL21, RPL23, RPL24, RPL27, RPL27A, RPL29, RPL3, RPL32, RPL4, RPL6, RPL7A, RPL8, RPN1, RPS11, RPS12, RPS15A, RPS16, RPS2, RPS23, RPS28, RPS3, RPS3A, RPS4X, RPS6, RPS6KA1, RPS8, RPS9, RSRC2, RTCB, RUVBL1, RUVBL2, S100A10, S100A11, S100A8, S100A9, SAFB, SAMHD1, SAP130, SAP30BP, SEC31A, SERBP1, SERPINB1, SERPINB4, SF3B2, SFPQ, SH3PXD2B, SIPA1L1, SLC25A3, SLC25A5, SLK, SMARCA4, SMARCAD1, SNAP23, SNRPD1, SNX1, SNX2, SNX5, SNX6, SON, SP140L, SPAG1, SPATS2L, SPTBN1, SRP68, SRSF11, SRSF3, ST13, STAG2, STAT1, STAT3, STAU1, STIP1, STK38, STMN1, STRAP, SUGT1, SWAP70, SYNJ2, SYNPO, SZT2, TAF7, TAGLN2, TANGO6, TARDBP, TCP1, TDP2, TEX101, TFAM, TFCP2, TGM3, THRAP3, TIGAR, TIPRL, TJP1, TLE3, TLE4, TLN1, TMEM33, TMPO, TNS3, TOX4, TPM3, TPR, TRIM25, TRIM28, TRIO, TRIP6, TSC1, TTC1, TTC4, TUBA1B, TUBA1C, TUBA3E, TUBB, TUBB2B, TUBB3, TUBB4A, TUBB4B, TUBB6, TUFM, TWF2, TXN, TXNDC12, TXNDC5, TXNL1, TXNRD1, UBAP2, UBAP2L, UBC, UBE2L6, UBE2O, UBR4, UNC45A, UQCRC1, UQCRC2, USP10, USP15, USP24, USP34, USP5, UTP20, UTRN, VARS1, VBP1, VCPIP1, VDAC2, VDAC3, VIM, VPS72, WBP11, WDR33, WDR53, WIPI1, WIPI2, WWOX, XRN1, YAP1, YLPM1, YTHDF1, YWHAB, YWHAQ, ZBTB33, ZC3HAV1L, ZFYVE16, ZGRF1, ZMYM4, ZNF185, ZNF280C, ZNF384, ZNF532, ZYX

Column: mmc5.xlsx-WDR53-PreyGene
Caption: Supplemental Table S5
Genes (591): ABHD14B, ABLIM1, ACACA, ACACB, ACOT1, ACTA1, ADA, ADAMTSL3, ADAR, AFG2A, AHNAK, AHNAK2, AHSA1, AIP, ALDH18A1, ALDH1B1, ALDH3A2, ALMS1, ALYREF, ANKDD1A, ANKRD17, ANXA1, ANXA2, ARF3, ARFGAP1, ARHGAP29, ARHGEF10, ARID1A, ARL6IP4, ARPIN, ASAP1, ATP5F1A, ATP5F1B, ATXN2, ATXN2L, BAG3, BCL9, BOLA2, BRAP, CACNA2D2, CACYBP, CAD, CALD1, CAMK2G, CAMSAP2, CAP1, CAPZB, CBX3, CCNT1, CCT2, CCT4, CCT5, CCT6A, CCT8, CD2AP, CDA, CDC37, CDC5L, CDK2, CFL1, CHD4, CHD8, CHMP5, CHORDC1, CIAPIN1, CIP2A, CKAP5, CLINT1, CNN2, CNN3, CNOT12, CNTLN, COMMD8, COPB1, COPG2, COPZ1, CORO1B, CPNE3, CPSF2, CPSF3, CPSF6, CRK, CRKL, CRYBG3, CSDE1, CSRP2, CSTB, CSTF2, CSTF2T, CTPS1, CTSB, CTTN, CYFIP1, CYFIP2, DARS1, DBN1, DBNL, DCP1A, DCP1B, DDX17, DDX39A, DDX41, DDX43, DDX5, DENND2A, DHRS2, DHX15, DHX29, DHX38, DHX9, DLD, DLG5, DNAAF4, DNAJB1, DNAJC7, DNMBP, DOCK7, DPYSL2, DPYSL3, DSG1, DSP, DUT, DVL2, DVL3, DYNC1H1, ECT2L, EEF1A1, EEF1A2, EEF1D, EEF1G, EEF2, EFHD2, EIF2A, EIF2S1, EIF3G, EIF4A1, EIF4B, EIF4ENIF1, EIF4G2, EIF4H, EIF5, EIF5A, ELP4, EMSY, ENAH, ENO1, ENTREP1, EPB41, EPB41L3, EPRS1, ERBIN, ERC1, ERCC6L, ERO1A, ESYT1, EVPL, EZR, FAM120A, FAM91A1, FARSB, FASN, FAU, FBL, FEN1, FHOD1, FKBP4, FLNA, FLNB, FLNC, FN3KRP, FOXK1, FSCN1, FUBP3, FXR1, G3BP1, G6PD, GANAB, GAPDH, GART, GCN1, GEMIN5, GIGYF1, GIGYF2, GLMN, GLOD4, GLRX, GMPS, GOLGA6A, GSDME, GSPT2, GSR, H1-0, H1-2, H1-4, H2AC11, H2BC18, H3C1, H4C1, HBS1L, HCFC1, HDLBP, HELZ, HLCS, HMOX2, HNRNPA1, HNRNPA2B1, HNRNPF, HNRNPH2, HNRNPK, HNRNPL, HNRNPM, HNRNPR, HNRNPU, HSP90AA1, HSP90AB1, HSP90B1, HSPA1A, HSPA5, HSPA6, HSPA8, HSPB1, HSPD1, HSPH1, HUWE1, IARS1, IFIT5, IFT74, IGBP1, IL18, ITSN2, JMJD1C, JPT1, JUP, KCNN4, KEAP1, KHDRBS1, KHSRP, KIAA1671, KPNB1, KPRP, KRT18, LANCL2, LARS1, LASP1, LBR, LDHA, LDHB, LGALS1, LGALS7, LIMA1, LLGL1, LMNA, LPP, LRTM3, LUC7L2, LUZP1, MACF1, MAGEA4, MAGED2, MAP1B, MAP1S, MAP4, MAP4K4, MCCC1, MCCC2, MCM3, MCM5, MCM6, MCM7, MIS18A, MISP, MRE11, MRTFB, MSH2, MSH6, MSRB3, MTCH2, MTHFD1, MTHFD1L, MTR, MXRA5, MYH9, MYO15B, MYO1B, MYO1C, MYO6, MYO9B, N4BP1, N4BP2, NACA, NACC1, NANP, NAP1L1, NASP, NCAPH, NCOA6, NCOR2, NDRG1, NEK9, NES, NFAT5, NFKB2, NNMT, NONO, NOP56, NPEPPS, NPM1, NSFL1C, NT5C2, NUDC, NUDCD2, NUDCD3, NUDT5, NUMB, NUMBL, NUP155, NUP214, OAT, OGA, OXSR1, P4HB, PABPC1, PABPC4, PAGE2, PAICS, PALLD, PALM2AKAP2, PARD3, PARP1, PATL1, PBK, PC, PCBP1, PCBP2, PCCA, PCCB, PCK2, PCMT1, PCNA, PCNP, PDAP1, PDCD6IP, PDIA3, PDIA6, PDLIM4, PDLIM5, PDLIM7, PEA15, PEAK1, PELO, PEX5, PFDN2, PFDN5, PFDN6, PFKL, PFN2, PGAM1, PGRMC2, PHF3, PHGDH, PIH1D1, PKD1, PKM, PLEC, PLEKHA5, PLEKHG3, PLIN3, PLPBP, PNN, POLR2B, PPIA, PPID, PPIP5K2, PPME1, PPP1R12A, PPP1R12B, PPP1R13L, PPP2R2A, PPP3CA, PRDX1, PRDX2, PRDX3, PRDX6, PREX1, PRKDC, PRPF40A, PRRC2A, PRRC2C, PSMD1, PSMD4, PSME2, PTBP1, PTK2, PTPN11, PTPN23, PUM1, PXN, PYCR1, RAB3GAP2, RACK1, RAN, RANBP2, RANGAP1, RAPH1, RARS1, RBM39, RBMX, RCC2, RECQL, RPAP3, RPL10, RPL11, RPL13, RPL14, RPL17, RPL18, RPL18A, RPL19, RPL21, RPL23, RPL24, RPL27, RPL27A, RPL29, RPL3, RPL32, RPL4, RPL6, RPL7A, RPL8, RPN1, RPS11, RPS12, RPS15A, RPS16, RPS2, RPS23, RPS28, RPS3, RPS3A, RPS4X, RPS6, RPS6KA1, RPS8, RPS9, RSRC2, RTCB, RUVBL1, RUVBL2, S100A10, S100A11, S100A8, S100A9, SAFB, SAMHD1, SAP130, SAP30BP, SEC31A, SERBP1, SERPINB1, SERPINB4, SF3B2, SFPQ, SH3PXD2B, SIPA1L1, SLC25A3, SLC25A5, SLK, SMARCA4, SMARCAD1, SNAP23, SNRPD1, SNX1, SNX2, SNX5, SNX6, SON, SP140L, SPAG1, SPATS2L, SPTBN1, SRP68, SRSF11, SRSF3, ST13, STAG2, STAT1, STAT3, STAU1, STIP1, STK38, STMN1, STRAP, SUGT1, SWAP70, SYNJ2, SYNPO, SZT2, TAB2, TAF7, TAGLN2, TANGO6, TARDBP, TCP1, TDP2, TEX101, TFAM, TFCP2, TGM3, THRAP3, TIGAR, TIPRL, TJP1, TLE3, TLE4, TLN1, TMEM33, TMPO, TNS3, TOX4, TPM3, TPR, TRIM25, TRIM28, TRIO, TRIP6, TSC1, TTC1, TTC4, TUBA1B, TUBA1C, TUBA3E, TUBB, TUBB2B, TUBB3, TUBB4A, TUBB4B, TUBB6, TUFM, TWF2, TXN, TXNDC12, TXNDC5, TXNL1, TXNRD1, UBAP2, UBAP2L, UBC, UBE2L6, UBE2O, UBR4, UNC45A, UQCRC1, UQCRC2, USP10, USP15, USP24, USP34, USP5, UTP20, UTRN, VARS1, VBP1, VCPIP1, VDAC2, VDAC3, VIM, VPS72, WBP11, WDR33, WDR53, WIPI1, WIPI2, WWOX, XRN1, YAP1, YLPM1, YTHDF1, YWHAB, YWHAQ, ZBTB33, ZC3H11B, ZC3HAV1L, ZFYVE16, ZGRF1, ZMYM4, ZNF185, ZNF280C, ZNF384, ZNF532, ZYX

Column: mmc5.xlsx-WDR59-Prey; mmc5.xlsx-WDR59-PreyGene
Caption: Supplemental Table S5
Genes (171): AASDH, ACACA, ACACB, ADNP, AHNAK, AHNAK2, ANKRD17, ANKRD28, ANXA2, ARFGAP1, BAG3, BAZ1B, BEX3, CACYBP, CALD1, CAPZA1, CCDC6, CCT2, CCT6A, CCT8, CD2AP, CENPE, CFL1, CHST10, CIP2A, CKAP5, COPG2, CORO1B, CPSF3, CRK, CRKL, CRYBG2, CTTN, DDX18, DENND4C, DENND5A, DIAPH2, DVL2, DYNC1H1, EEF1A1, EEF1D, EEF2, EFHD2, EIF4B, EIF4G2, EIF5, EPHA2, EZR, FAM120A, FASN, FAT4, FKBP4, FLNA, FLNC, G3BP1, GEMIN5, GIGYF2, GLMN, GOLGA6A, GRK2, GSDME, GTF2A1, GTF3C5, H1-4, H2AC11, HLCS, HNRNPM, HSP90AB1, HSPA1A, HSPA6, HSPA8, HSPH1, HTR1E, IFIT5, IFT172, IL18, JMJD1C, JPT1, JUP, KLHL11, KRT18, LGALS1, LMO7, LRTM3, LUC7L3, MAP2K3, MAP2K4, MAP4, MCCC1, MIF, MIOS, MRE11, MRTFB, MYEF2, MYO18A, NACA, NAP1L1, NCAPH, NCK2, NCOA3, NOTCH2, NSFL1C, NUDC, NUDCD3, PC, PCBP1, PCCA, PDAP1, PDLIM4, PFDN2, PFDN6, PFN2, PI4K2B, PKM, PLEC, PNN, POLR1G, PPFIA4, PPIA, PPM1D, PRDM11, PRDX1, PRDX6, PREX1, RANBP2, RANGAP1, RPAP3, RPS23, RRAGA, RUVBL1, SBF1, SERBP1, SLC35A2, SNAP25, SRSF11, STAT1, STIP1, STK38, SUGT1, SYNRG, TAGLN2, TCP1, TIPRL, TLN1, TLN2, TMEM217, TTC4, TUBA1B, TUBA1C, TUBB, TXNL1, UBAP2L, UBC, UNC45A, USP9X, VBP1, VCPIP1, VIM, VPS16, WDR24, WDR44, WDR59, WIPI2, XRN1, ZC3H13, ZDHHC17, ZMYM4, ZNF185, ZNF207, ZNF282, ZNF532

Column: mmc5.xlsx-WDR61-Prey; mmc5.xlsx-WDR61-PreyGene
Caption: Supplemental Table S5
Genes (391): ABCA2, ABCF1, ACACA, ACACB, ACOT1, ACTN1, AFG2A, AHNAK, AHNAK2, AHSA1, ALMS1, ANKRD17, ANXA1, ANXA2, AP3B1, APC, ARF3, ARFGAP1, ARFGAP3, ARHGAP29, ARHGAP35, ARHGEF38, ARID1A, ARNT, ARPC4, ARPIN, ATG3, ATP5F1B, ATXN2L, BAG2, BAG3, BSN, BUB1B, CACYBP, CALD1, CAMSAP1, CAMSAP2, CCT2, CCT4, CCT5, CCT6A, CCT6B, CCT8, CD2AP, CDC73, CDK2, CFL1, CHD4, CHORDC1, CIAPIN1, CIP2A, CKAP5, CLINT1, CNN3, CNOT1, CNOT12, COIL, COMMD8, COPB1, COPG2, CORO1B, CPSF3, CPSF6, CRK, CRKL, CROCC, CSDE1, CSTF2, CSTF2T, CTPS1, CTTN, CYFIP2, DBNL, DCP1A, DCP1B, DDHD1, DDX3X, DDX5, DHX16, DHX29, DICER1, DLGAP5, DNAJB1, DNM1L, DNMBP, DPYSL2, DPYSL3, DPYSL4, DVL2, ECD, EEF1A1, EEF1A2, EEF1B2, EEF1D, EEF2, EFHD2, EIF2A, EIF3F, EIF3G, EIF3M, EIF4A1, EIF4B, EIF4ENIF1, EIF4G2, EIF4H, EIF5, EIF5A, EIF5B, ELP4, EMSY, ENO1, EPS8L2, ERBIN, ESYT1, ETF1, EXOC3, EZR, FAM114A2, FAM91A1, FASN, FBL, FKBP4, FLNA, FLNC, FUBP3, GABPA, GAPDH, GCN1, GEMIN5, GIGYF2, GLMN, GNL2, GPN1, GSDME, GTF2A1, H2AC11, H2BC18, H2BW2, H3-4, H4C1, HAS1, HAUS6, HCFC1, HDLBP, HGS, HNRNPA1, HNRNPF, HNRNPH3, HNRNPK, HNRNPL, HNRNPM, HSP90AA1, HSP90AB1, HSPA1A, HSPA4, HSPA5, HSPA6, HSPA8, HSPB1, HSPH1, IFIT5, IFT172, IFT74, IGBP1, INTS8, IPO7, IRAK1, JMJD1C, JPT1, KEAP1, KLC1, KNL1, KRI1, KRT18, LARP1, LASP1, LCP1, LDHA, LDHB, LGALS1, LIMA1, LUZP1, LYPLA2, MAGEA4, MAGED2, MAP4, MCCC1, MIF, MISP, MRE11, MRTFB, MTR, MYH9, N4BP1, NACA, NAP1L1, NASP, NCAPG, NCAPH, NCK1, NES, NF2, NFKB2, NMT1, NOB1, NONO, NOSIP, NPM1, NSFL1C, NT5C2, NUCLEOLIN, NUDC, NUDCD3, NUDT5, NUMB, NUMBL, NUP214, OBSCN, OSCP1, PABPC1, PAGE2, PAICS, PAK2, PALLD, PALM2AKAP2, PAPOLB, PATL1, PC, PCBP1, PCBP2, PCCA, PCNP, PDAP1, PDCD5, PDCL, PDCL3, PDE6C, PDLIM4, PDLIM5, PEA15, PFDN2, PFDN5, PFDN6, PFN2, PGAM1, PGRMC2, PIH1D1, PKM, PLEC, PLEKHA1, PLEKHA5, PLIN3, PLRG1, POGZ, POU2F2, PPIA, PPID, PPP1R10, PPP1R13L, PPP1R9B, PPP4R1, PRDX1, PRDX6, PREX1, PRMT7, PSMD1, PSMD2, PSMD4, PSMD8, PTPN23, PUF60, PXN, RAB11FIP5, RACK1, RAN, RANBP2, RANGAP1, RARS1, RPAP3, RPL10, RPL14, RPL15, RPL18A, RPL6, RPLP0, RPLP2, RPS2, RPS23, RPS3, RPS3A, RPS6KA1, RPS8, RRBP1, RTCB, RTN4, RUNX2, RUVBL1, SAFB, SAP30BP, SART1, SCAF4, SEC16A, SERBP1, SF1, SF3B1, SH3PXD2B, SHC1, SKIC2, SKIC8, SLC25A5, SLK, SMARCA2, SMARCAD1, SNAP23, SND1, SNRPD1, SNRPN, SNW1, SNX1, SNX2, SOAT1, SOWAHA, SPDL1, SPTBN1, SRP68, SRSF11, ST13, STAT1, STAT3, STAU1, STIP1, STK38, STMN1, STRAP, SUGT1, SWAP70, TACC1, TAGLN2, TANGO6, TBC1D8, TBK1, TCERG1, TCF20, TCOF1, TCP1, THOC2, TIPRL, TLN1, TOX4, TPR, TRIM25, TTC1, TTC4, TTF2, TUBA1B, TUBA1C, TUBA3E, TUBB, TUBB3, TWF2, TXNDC9, TXNL1, UBAP2, UBAP2L, UBC, UBE2O, UBR5, UNC45A, USP14, USP15, VBP1, VCPIP1, VDAC2, VIM, WARS1, WBP11, WDR43, WIPI1, WIPI2, WWOX, XRCC6, XRN1, YKT6, YTHDF2, YWHAB, ZBTB33, ZFR, ZFYVE16, ZMYM4, ZNF185, ZYX

Column: mmc5.xlsx-WDR76-Prey; mmc5.xlsx-WDR76-PreyGene
Caption: Supplemental Table S5
Genes (209): ABLIM1, ACACA, ACACB, ADNP, AHCTF1, AHNAK, AHNAK2, AHSA1, AKAP4, ALMS1, ANLN, ANXA2, ARID1A, ARID1B, ARPIN, ATP9B, BAZ1A, BAZ1B, BAZ2A, BCAR1, BRD4, CAPNS1, CCT2, CCT8, CD2AP, CDV3, CENPC, CFL1, CHD4, CHD8, CIT, CKAP5, CNN3, COPG2, CORO1B, CRK, CRKL, CYFIP2, DDHD1, DDX10, DNMT1, DPYSL2, ECPAS, EEF1A1, EEF1D, EEF2, EFHD2, EIF5, ELF2, EPHA7, ESF1, FASN, FLNA, FLNC, FTSJ3, FUS, GIGYF2, GPAA1, GRK2, GTF2F2, H1-0, H1-10, H3-4, H4C1, HCFC1, HDGFL2, HEATR5B, HELLS, HNRNPF, HNRNPK, HNRNPL, HNRNPM, HNRNPU, HP1BP3, HSP90AB1, HSPA1A, HSPA8, HSPB1, ILF3, ING3, IPO7, JMJD1C, JPT1, JUP, KNOP1, KPNA3, KPNB1, KRI1, KRT18, LGALS1, LMNA, LRTM3, MAGED2, MAP4, MCCC1, MCCC2, MDC1, MIDEAS, MKI67, MRE11, MRTFB, MSRB3, MYH7B, MYH9, MYL12A, MYO1B, NAP1L1, NAP1L4, NASP, NAT10, NES, NLRP4, NOLC1, NONO, NOP2, NPM1, NUCKS1, NUCLEOLIN, NUDC, NUMA1, NUP214, NUP50, ORC3, OSBPL1A, OSBPL9, PAGE2, PC, PCBP1, PCBP2, PCCA, PCCB, PCNP, PDLIM4, PES1, PFN2, PHB2, PHF3, PKM, PLEKHS1, PNN, POU2F3, PRDX1, PREX1, RABGAP1, RACK1, RAN, RANBP2, RANGAP1, RB1, RBMX, RGS5, RPL13, RPL18A, RPL4, RPL6, RPL8, RPS4X, RTL9, RTTN, SAP130, SART1, SART3, SEC24B, SERBP1, SF1, SF3B2, SF3B3, SFPQ, SIRT1, SLC25A5, SLC7A5, SMARCA5, SON, SOX9, SPIN1, SQOR, SRRM2, SRSF11, STIP1, STK11, STRAP, TAGLN2, TBC1D32, TCOF1, TCP1, TJP1, TLE3, TLN1, TOX4, TPH2, TPR, TPX2, TUBA1B, TUBB, TUBB6, TXNL1, USP9X, VBP1, VIM, WAPL, WBP11, WDR76, XAB2, XPC, YEATS2, ZC3H11A, ZFR, ZMYM4, ZNF185
